Paper: PMC8623090
Source: Rummagene, which extracts columns of genes from supplementary tables. Genes are given as human symbols even where the study used another organism, and not in the table's order.

Column: pharmaceutics-13-01741.nxml--Formula
Caption: This is confirmed by the drug release kinetics for the 18 formulations shown in **Table 4**  Correlation coefficients (r) obtained by different kinetic release models for all FLT-loaded niosomal formulations (F1–F18)F1F2F3F4F5F6F7F8F9F10F11F12F13F14F15F16F17F18OFFree FLT
Genes (11): ATP5PF, F10, F11, F12, F2, F3, F5, F7, F8, F9, MAMLD1
